Paper: PMC9083885
Gene lists read by software from the paper's tables and supplementary files (Rummagene). Names were converted to human gene symbols, whatever the organism studied; row order is not kept.

Column: ijo-60-06-05366.nxml--Genes_and_pathways
Caption: studies have explored the relationship between miRNAs and tumour sensitivity to Chinese herbal extracts (**Table IV**)  miRNAs involved in the resistance to plant-derived anticancer drugsFOXO1CDC27LRRFIP1SHH/GLI1PD-L1IGFBP2/AKT/Bcl-2PKCa, iNOSMMP-9
Genes (5): FOXO1, MMP9, CDC27, LRRFIP1, CD274
